Paper: PMC11352395
Gene lists read by software from the paper's tables and supplementary files (Rummagene). Names were converted to human gene symbols, whatever the organism studied; row order is not kept.

Column: NIHMS2016076-supplement-Supplement_Tables.xlsx-Supplemental_Table_1I-Unnamed_1
Genes (650): A2M, AASS, ABCA8, ABCB11, ACAD8, ACAT1, ACCS, ACE, ACKR4, ACSF2, ACSM5, ACTN1, ACTR1A, ACVR2A, ADAM33, ADH1C, ADM5, ADRA2A, ADRB2, ADSL, ADSS1, AFF2, AGAP5, AK2, AKIRIN1, ALDH18A1, ALDH3A2, ALG1, ALPK3, AMACR, AMIGO3, AMPD3, AMY2B, ANGPT2, ANKRA2, ANKRD30A, ANO8, AP1B1, APOBEC3F, APOL4, AQR, ARF3, ARF4, ARHGDIB, ARHGEF26, ARHGEF3, ARMC7, ARPC5, ART4, ASAH1, ASAP2, ATAD3A, ATL3, ATP13A2, ATP6V0E1, AZGP1, B3GNT5, BAK1, BCL7B, BCR, BDKRB2, BGN, BHLHE41, BMP3, BNC2, BOC, BRD8, C15orf61, C16orf46, C1R, C21orf91, C2CD4C, C2orf92, C8orf89, CABIN1, CACNA2D1, CADM2, CALM3, CANT1, CARD19, CBR1, CBS, CCDC136, CCDC80, CCL14, CCL23, CCND1, CCNQ, CCNT2, CD151, CD160, CD247, CD276, CD40, CD44, CD79B, CDAN1, CDC20, CDC5L, CDCA2, CENPV, CEP20, CEP72, CERS2, CES1, CETP, CFH, CHAD, CHCT1, CHKA, CHN2, CHPF2, CHRNA1, CHST15, CIB2, CKS2, CLCF1, CLCN7, CLEC18C, CLEC1B, CLEC4G, CLN6, CLSTN1, CLSTN3, CLU, CMIP, CMYA5, CNN1, CNOT9, COL7A1, COMMD5, COMT, CORO6, CPEB1, CRAMP1, CREB3, CRHR2, CRNKL1, CRYAB, CSNK1E, CSRP2, CTH, CTSC, CX3CL1, CXorf58, CYP2A6, CYSLTR2, CYTH1, DAG1, DBNDD2, DCAF10, DCLRE1B, DDR1, DDRGK1, DDTL, DEFB124, DESI1, DHCR24, DIPK1A, DLST, DMTF1, DNAAF11, DNAH11, DNAJC27, DNAJC5, DNHD1, DPT, DRC8, DRD1, DTX4, E2F7, EGFL6, EIF4B, ELP2, EMID1, EMILIN2, ENGASE, EPDR1, EPOR, ERGIC1, ERMAP, ERVK3-1, ETAA1, ETFA, EVA1B, FAAH2, FADS1, FAIM2, FAM156A, FAM177A1, FARP2, FBLN1, FBLN2, FBXL13, FGF7, FHL3, FKBP1A, FKRP, FLOT2, FN1, FN3K, FOXRED1, FRZB, FST, FSTL3, FTH1, FTL, FXYD1, FZD1, GABBR1, GALC, GALNT4, GARRE1, GAS2L1, GASK1B, GATAD2A, GBA1, GDF6, GDF9, GEN1, GFOD1, GGA2, GIPR, GJA4, GJC3, GLDN, GLIPR2, GLIS2, GLT8D2, GLUL, GLYCTK, GNLY, GOLGA6L9, GOLGA8B, GPATCH2L, GPHN, GPR137B, GPR162, GPR4, GPR88, GRN, GSDMB, GSTO1, GTF2IRD2B, GTPBP2, H2BC18, H2BC4, HLA-B, HLA-DMA, HLA-DQB1, HOXA11, HOXA3, HOXA4, HPF1, HSD3B7, HSPA1B, HTATIP2, IARS1, ICOSLG, IER3IP1, IFIT2, IFIT3, IFITM1, IGF1, IL17RA, IL2RB, IL4R, IMPG1, INPP5D, INTS14, INTS3, IP6K3, IPO5, IQSEC3, IRF9, IRX3, IST1, ITGB5, JADE1, KCNK2, KCP, KDM5D, KHK, KIAA1217, KIAA2013, KIF6, KLF3, KLHL32, KLHL7, KLLN, KLRC1, KNSTRN, KPNA3, KPNA5, KRT5, KRT73, LAIR2, LAMC3, LAMP1, LATS1, LBH, LBHD1, LDLRAP1, LEKR1, LEP, LHFPL2, LILRA1, LILRB1, LINS1, LIPF, LMO3, LNPK, LOC102723475, LRP10, LRRC46, LRRTM3, LSAMP, LST1, LUC7L3, LYN, LZTFL1, MAB21L1, MACROD1, MACROH2A2, MAP1B, MAS1L, ME2, MEIOC, METTL1, METTL25B, METTL3, MFGE8, MFSD1, MFSD12, MGAM, MICA, MIER2, MKRN1, MLC1, MLIP, MMP19, MOCS1, MORF4L1, MPDZ, MPZL1, MRGPRF, MRPL39, MS4A4E, MSC, MTBP, MTHFD2, MTHFR, MTMR6, MUC4, MVP, MX1, MYO1E, MYSM1, NAB1, NAGA, NAT9, NBL1, NBPF10, NDEL1, NDRG4, NDST3, NDUFA6, NECAP2, NEK2, NEK7, NFASC, NFKBIE, NFYA, NID1, NID2, NKG7, NOMO1, NOXO1, NPHP3, NPTX2, NQO1, OAZ2, ODC1, OR51E1, OS9, OSGIN1, P3H4, PACSIN2, PACSIN3, PAMR1, PANX2, PAQR5, PARP16, PAX6, PAXBP1, PBX2, PBX3, PCF11, PCK2, PCSK1, PDCD1, PDE11A, PDGFA, PDLIM3, PEA15, PERP, PFKFB3, PHF19, PIAS2, PIK3R1, PIP5K1C, PITHD1, PKD1L2, PKM, PLAC9, PLAGL1, PLBD2, PLEKHH2, PLIN3, PLIN5, PLXNC1, PNLDC1, PNMA3, PNN, POGZ, POLE3, POLR1E, POU2AF2, POU3F3, PPM1K, PPM1M, PPM1N, PPP1CB, PPP1R18, PPP1R3E, PPP1R7, PPP1R8, PPP4R2, PPT1, PPT2, PRAG1, PRC1, PRDM11, PRDM16, PRDM8, PRF1, PRKCSH, PRMT2IP, PRMT9, PROKR1, PRR7, PSMB3, PSMC4, PSMD12, PSME4, PSMF1, PSTPIP1, PTGS1, PTK2B, PTTG1IP, QRICH2, QTMAN, RAB11A, RAB11B, RAB1A, RAB30, RAB7A, RASGRP1, RASL12, RBM25, RBM47, RBM6, RCE1, RDH13, RECQL5, RFX5, RFXAP, RGL3, RGPD2, RGS3, RNF141, ROGDI, RORC, RPUSD4, RSAD1, RTL5, RTTN, RUNX3, RYR2, S100A1, S100A10, SACK1G, SAE1, SAFB2, SALL1, SAMHD1, SAPCD1, SCAMP2, SCARA3, SCARB2, SDK1, SDK2, SDR42E1, SEC24C, SEMA5A, SERINC2, SF3A3, SFR1, SFRP4, SGIP1, SGMS1, SHB, SIAH1, SIGLEC11, SIGLEC15, SIMC1, SLAIN2, SLC19A2, SLC24A3, SLC25A12, SLC25A18, SLC27A6, SLC30A1, SLC38A2, SLC38A5, SLC38A6, SLC39A1, SLC40A1, SLC4A4, SLC61A1, SLC6A4, SLC6A9, SLC7A6, SLIT1, SMG5, SMIM31, SMIM36, SMIM43, SMN1, SMOC1, SMYD5, SNX12, SOX12, SOX9, SPATA21, SPICE1, SPPL2A, SPRYD3, SRC, SRRM2, SRSF11, SRXN1, ST3GAL2, STC2, STRAP, SUMO3, TAF13, TAGLN, TBC1D3D, TBC1D3I, TBX1, TCERG1, TCIM, TDRD12, TENT5B, TEX264, TEX38, TFAP4, TFPI2, TGFBR2, THBS4, TIAM1, TIPE3, TLCD4, TLE4, TLNRD1, TMC6, TMED9, TMEM109, TMEM127, TMEM150C, TMEM52B, TMPRSS11B, TMSB4X, TNFRSF10D, TNFRSF11B, TNN, TOPBP1, TPH2, TPM2, TPP1, TRDMT1, TRIM26, TRIM50, TRNP1, TRPA1, TSC1, TSEN2, TSEN34, TTC27, TTC36, TTYH2, TUB, TXN, TXNDC12, UBE2L6, UBE2QL1, UCHL1, USP18, USP35, USP49, USP50, VAC14, VASH1, VCF1, VEGFA, VEGFD, VLDLR, VOPP1, VPS18, VPS37A, VPS41, VSIG10L2, VSTM4, WDR27, WDR86, YDJC, YOD1, ZBTB16, ZBTB25, ZC3H6, ZDHHC11B, ZFP92, ZGPAT, ZKSCAN1, ZNF175, ZNF195, ZNF219, ZNF264, ZNF302, ZNF311, ZNF436, ZNF454, ZNF493, ZNF568, ZNF589, ZNF610, ZNF675, ZNF750, ZNF778
